Paper: PMC5141520
Source: Rummagene, which extracts columns of genes from supplementary tables. Genes are given as human symbols even where the study used another organism, and not in the table's order.

Column: v1.xml-Table_1-Gene
Genes (7): ACTA2 FBN1 GATA5 NOTCH1 SMAD6 TGFB2 TGFBR2
